Paper: PMC7691457
Gene lists read by software from the paper's tables and supplementary files (Rummagene). Names were converted to human gene symbols, whatever the organism studied; row order is not kept.

Column: EVA-13-2807-s002.xlsx-Table_S16-Unnamed_5
Caption: PCR amplification in library construction process. Detailed information of samples was shown in Table **S1**  Table S11‐S18  Click here for additional data file
Genes (6): ODF2L, CLCA2, CLCA1, NR6A1, KMT2C, SAFB2

Column: EVA-13-2807-s002.xlsx-Table_S17-Unnamed_5
Caption: PCR amplification in library construction process. Detailed information of samples was shown in Table **S1**  Table S11‐S18  Click here for additional data file
Genes (48): IL22RA1, APOB, TUT7, TLR10, KIF27, PDS5A, MYO5C, UBE3D, IFNLR1, LCA5, AKAP12, ERCC3, APBB2, PGM3, TLR6, HACE1, IMPG1, HSPA14, LGSN, SNX7, QNG1, GOLM1, GRB10, CDNF, ACBD7, LAD1, C6orf163, NDUFAF4, TTK, FAM114A1, NOB1, IRAK1BP1, RNF111, MANEA, PLOD3, PROM1, MEI4, UGDH, PRSS54, SENP6, TBX18, NQO1, WDR19, RFC1, DOP1A, KLB, COL12A1, MMS22L

Column: EVA-13-2807-s002.xlsx-Table_S18-Unnamed_5
Caption: PCR amplification in library construction process. Detailed information of samples was shown in Table **S1**  Table S11‐S18  Click here for additional data file
Genes (29): CORIN, PLAU, INO80D, ZSWIM8, NUDT13, UNC13B, MAP2, C5orf15, SYNPO2L, SLC67A1, SEMA6D, GJA9, OCA2, RPAP3, CDKL3, SHROOM1, CLSTN1, MACF1, DST, FAM149B1, DUSP4, CARS1, CCR8, DUSP29, NMNAT1, TUFT1, LMOD3, ASCC1, SEC24C
